Paper: PMC3207930
Gene lists read by software from the paper's tables and supplementary files (Rummagene). Names were converted to human gene symbols, whatever the organism studied; row order is not kept.

Column: 1471-2350-12-131.nxml--Gene
Genes (5): APOE, FADS2, HMGCR, LDLR, PSRC1
